Paper: PMC9205202
Source: Rummagene, which extracts columns of genes from supplementary tables. Genes are given as human symbols even where the study used another organism, and not in the table's order.

Column: fendo-13-857765.nxml--Gene
Caption: through the utilization of vector cells and stable FTO’s over-expression. In general, m6A-seq identified **5**  Six genes were found to be upregulated in TPC-1-Lv-FTO and vector cell lines by meRIP-Seq sequencing [logFC >1, p < 0.05, false discovery rate (FDR) <0.05]ZNF235JARID2RNPS1ZNF155ZNF114YWHAE
Genes (6): JARID2 RNPS1 YWHAE ZNF114 ZNF155 ZNF235
